Paper: PMC12830093
Source: Rummagene, which extracts columns of genes from supplementary tables. Genes are given as human symbols even where the study used another organism, and not in the table's order.

Column: mmc4.xlsx-Sheet1-Unnamed_1
Genes (93): KMT2A FGFR2 KCNH2 COL11A2 CHRNB1 COL2A1 TCF12 MYO6 FOXP1 ZFPM2 GUCY2C KCNQ2 G6PD SF3B4 COL3A1 AKR1D1 COL4A2 FGFR3 CDH2 KMT2D GLB1 CHRNG PIEZO1 SFTPC ALPL ACTC1 ABCA3 UBE2A SCN1B KAT6A RAB3GAP1 CHD7 COL11A1 ACTG2 HDAC8 PEX12 BCKDHB RIPK1 MECP2 GJB2 EXTL3 VARS2 CUL7 PKP2 PRRT2 GCH1 PORCN ANKRD11 TAFAZZIN CPS1 JAG1 SOX9 ACTB ADAMTSL2 CACNA1A PDHA1 FLG SCN1A HRG NOTCH2 LRPPRC BRD4 GATA6 F8 ABCG5 RASA1 PKHD1 MED13 GNPTAB NR3C2 MYH3 OTOF RYR1 KDM6B EXT1 BRAF SLC4A11 COL7A1 SETBP1 NKX2-5 NR5A1 KIF11 TGM1 RET PTPN11 IGF1R AMT KMT2C KANSL1 ABCC6 ASL PTEN PYCR1

Column: mmc4.xlsx-Sheet1-Unnamed_3
Genes (97): CHRNG ABCG5 NR5A1 OTOF KAT6A ACTC1 PTEN FGFR2 MYBPC3 FOXP1 CPS1 KCNH2 PRRT2 IGF1R GJB2 LDLR SETBP1 SCN1B RYR1 F8 KDM6B AMT GCH1 ABCA3 MYH3 MED13 VARS2 GLB1 LRPPRC MECP2 COL11A1 BRAF KCNQ1 RET ACTB SCN1A PIEZO1 KMT2D ZFPM2 TCF12 COL3A1 KIF11 PYCR1 FLG SOX9 ADAMTSL2 COL2A1 HRG SF3B4 CUL7 ABCC6 DSP PDHA1 SLC4A11 CDH2 PORCN PKP2 UBE2A EXT1 GNPTAB KMT2A COL7A1 MYO6 PTPN11 ASL NOTCH2 PEX12 PKHD1 ALPL EXTL3 SFTPC TGM1 GUCY2C KANSL1 NR3C2 ACTG2 COL4A2 ANKRD11 CACNA1A KMT2C RAB3GAP1 FGFR3 HDAC8 AKR1D1 COL11A2 G6PD CHRNB1 BCKDHB RASA1 BRD4 JAG1 KCNQ2 RIPK1 NKX2-5 TAFAZZIN GATA6 CHD7
